Paper: PMC8502891
Gene lists read by software from the paper's tables and supplementary files (Rummagene). Names were converted to human gene symbols, whatever the organism studied; row order is not kept.

Column: Table_1.xlsx-Sheet1-Unnamed_1
Caption: dispersion empirical >= 1. The selected genes and their main functions were listed in **Supplementary Table 1**  Ordering Genes  Click here for additional data file
Genes (204): ACOX1, AFF4, AHNAK, ALOX5AP, ANGPTL5, ANP32B, ANXA2, ARRDC4, ATF3, B4GALNT1, BIRC2, BTG1, CBX3, CCNG1, CCNG2, CCNI, CD209, CD22, CD63, CDA, CEBPB, CFB, CMTM6, CNN2, COTL1, CR1, CREG1, CRIP1, CRP, CSF3R, CSRNP1, CSTA, CSTB, CTSL, CXCL10, CXCR3, CYBB, CYTH4, DAGLB, DAZAP2, DDIT3, DNAJB1, DRAM1, DSP, DYNLRB1, EGLN2, EPHA2, EPX, ERO1A, ERP44, FAM43A, FGD4, FGL2, FLNA, FN1, FOSL2, FTH1, FYB1, GADD45B, GNAO1, GNG10, GPI, GPR84, GSN, H1-0, H2AC21, HADH, HBEGF, HCK, HIC1, HMCN1, HMGB2, HNRNPA1, HNRNPU, HSP90AA1, HSPA4, HSPA5, ID2, IL10, IL1R1, IL1R2, IL34, IL6ST, JAM2, JPT1, JUN, KDM6B, LACC1, LGALS1, LGMN, LIMK1, LPIN2, LRR1, LSM14A, LTB4R, MAPK6, MARCKSL1, MFAP4, MICALL2, MKNK2, MMP9, MOG, MPEG1, MPZL2, MRC1, MRTO4, MT-ND1, MT-ND2, MT-ND4, MT-ND5, MTHFD2, MXD4, MYO1G, N4BP1, NASP, NCF2, NDUFV2, NECAP1, NFE2L2, NUCLEOLIN, PANK1, PAQR6, PDE4B, PFKFB3, PFKL, PFKP, PGAM1, PIK3AP1, PIK3R5, PIM1, PIM3, PLA2G15, PLIN2, PNP, PNRC1, POR, PPIA, PPP1R15B, PRDM1, PRELID1, PREX1, PRKAR1A, PSAP, PUM3, RAB6A, RANBP1, RGS1, RGS2, RHOF, RPA3, RPL5, S100A6, SAMSN1, SAT1, SBNO2, SDC4, SERPINB1, SESN3, SET, SIGLEC10, SLC16A3, SLC25A22, SLC2A3, SLC2A6, SLC43A2, SLC46A2, SLC6A6, SOCS3, SPI1, SPTBN1, STEAP4, STK4, SUPT16H, SUSD6, SYK, SYNDIG1, TAAR1, TAGAP, TAGLN, TCN2, TFRC, TGFBI, TIMP2, TLR5, TMEM50A, TNFAIP2, TNFAIP3, TNFAIP6, TNFRSF9, TSC22D2, TSN, TSPAN3, TSTD1, TUFT1, TXNRD3, TYK2, VASP, VPS35, VSIR, VTCN1, WT1, ZBTB7B, ZFP36L1, ZSWIM6
